Paper: PMC12261837
Gene lists read by software from the paper's tables and supplementary files (Rummagene). Names were converted to human gene symbols, whatever the organism studied; row order is not kept.

Column: 40337_2025_Article_1323.nxml-Table_2-Gene
Genes (6): BBOX1, CPT1A, CPT1B, CPT2, SLC22A5, SLC25A20
